Paper: PMC11995590
Gene lists read by software from the paper's tables and supplementary files (Rummagene). Names were converted to human gene symbols, whatever the organism studied; row order is not kept.

Column: 12935_2025_3773_MOESM1_ESM.pdf-0-rs138698098
Genes (9): POC1A, POLE2, POLG, PTCH2, RYR2, SENP5, SMAD4, STARD9, SUFU

Column: 12935_2025_3773_MOESM1_ESM.pdf-1-GENE_NAME
Genes (24): ATM, ATR, CDH1, ERCC1, ERCC4, IDH1, MCM4, MLH1, MLH3, MSH2, MSH3, MSH6, MUTYH, NOTCH1, PMS1, PMS2, POLD1, POLE2, POLQ, RB1, SMAD4, TP53, TTK, WRN

Column: 12935_2025_3773_MOESM1_ESM.pdf-2-GENE_NAME
Genes (20): APC, BLM, BRCA1, BRCA2, BRIP1, GALNT12, MCM9, MCPH1, MLH1, MLH3, MSH2, MSH3, MSH6, MUTYH, POLE, POLE2, POLK, PTEN, RAD50, TOPBP1
